Gene lists read by software from the paper's tables and supplementary files (Rummagene). Names were converted to human gene symbols, whatever the organism studied; row order is not kept.

Genes (11): ADGRG1, CD2, CD226, CD244, FCGR3A, KLRC1, LILRB1, LILRB2, NCR1, NCR2, NCR3
Column: 41598_2024_78619_MOESM1_ESM.xlsx-Supplementary_Table_S1-Gene

Paper: PMC11541542
